Paper: PMC8438225
Gene lists read by software from the paper's tables and supplementary files (Rummagene). Names were converted to human gene symbols, whatever the organism studied; row order is not kept.

Column: v1.xml-Table_1-Gene_name
Genes (5): STK11 PRSS1 PALB2 TP53 ATM
